Source: Rummagene, which extracts columns of genes from supplementary tables. Genes are given as human symbols even where the study used another organism, and not in the table's order.

Genes (8): CCL2, CCL3, CCL4, CCL5, CXCL1, CXCL10, IL6, PPARD
Column: 41467_2022_30392_MOESM3_ESM.xlsx-Figure_S9-Unnamed_11

Paper: PMC9106716
